Paper: PMC6683734
Source: Rummagene, which extracts columns of genes from supplementary tables. Genes are given as human symbols even where the study used another organism, and not in the table's order.

Column: JCB_201903068_TableS1.xlsx-20171219_HF_Perseus_EVvsWT-Unnamed_47
Caption: Table S1 (Excel file)
Genes (1380): AAAS AAMP AAR2 AARS1 AASDHPPT ABCB7 ABCD3 ABCF1 ABCF2 ABHD12 ACACA ACADM ACADSB ACAT1 ACIN1 ACLY ACOT7 ACOT9 ACP1 ACSL1 ACSL3 ACTG1 ACTL6A ACTN4 ACTR1A ACTR2 ACTR3 ADAMTS1 ADAR ADPGK ADRM1 ADSL AFG2A AFG2B AFG3L2 AGK AGO2 AHCY AHSA1 AIFM1 AIMP1 AIMP2 AIP AK2 AKAP8 AKAP8L AKR1A1 ALDH18A1 ALDH1B1 ALDH1L2 ALDH3A2 ALDH7A1 ALDH9A1 ALDOA ALG1 ALKBH2 ALYREF AMFR AMOT ANAPC10 ANKFY1 ANP32A ANXA4 ANXA6 AP2S1 APRT ARAF ARCN1 ARF4 ARHGDIA ARL1 ARL6IP4 ARMC6 ARPC1B ASNS ASPH ATAD3A ATAD3B ATIC ATP1A1 ATP1B3 ATP2A2 ATP5F1A ATP5F1B ATP5F1C ATP5PB ATP5PO ATP6AP1 ATP6AP2 ATXN10 ATXN2 ATXN2L AUP1 AURKA AURKB AZGP1 B3GALT6 B4GAT1 BABAM2 BAG2 BAG4 BCAR1 BCAR3 BCAS2 BCCIP BCKDHB BCLAF1 BIRC6 BLVRA BOLA2 BRIX1 BSG BUB3 C1QBP C1orf35 C6orf120 CA2 CACYBP CAD CALR CAND1 CAND2 CANX CAPN1 CAPRIN1 CAPZA1 CAPZB CARM1 CAT CBR4 CBS CCAR2 CCDC134 CCDC47 CCT2 CCT3 CCT4 CCT5 CCT6A CCT7 CCT8 CDC37 CDC42EP1 CDC45 CDC5L CDC6 CDC7 CDC73 CDIPT CDK4 CDK5 CDKAL1 CDKN2A CEPT1 CERS1 CFL1 CHCHD3 CHD1L CHERP CHID1 CHLSN CHP1 CHPF CHPF2 CHST14 CIP2A CKAP4 CKAP5 CKB CLGN CLIC1 CLN6 CLPTM1 CLPTM1L CLPX CLTA CLTC CNBP CNIH4 CNNM2 CNNM3 CNOT1 CNP COL18A1 COL4A2 COL6A1 COLGALT1 COMT COPA COPB1 COPB2 COPE COPG1 COPG2 COPZ1 COQ8A COX15 COXFA4 CPNE3 CPOX CPS1 CPSF1 CPSF3 CPSF7 CPVL CRKL CRNKL1 CRTAP CS CSDE1 CSE1L CSK CSRP2 CSTB CTBP1 CTBP2 CTNND1 CTPS1 CTPS2 CTSB CTSC CTSD CUL1 CUL3 CYC1 CYP51A1 DAD1 DAP3 DARS1 DAZAP1 DCAF10 DCAF7 DCD DCTN1 DCTN2 DCTN5 DCTPP1 DCUN1D5 DCXR DDB1 DDOST DDX1 DDX17 DDX18 DDX20 DDX21 DDX27 DDX28 DDX39A DDX39B DDX41 DDX47 DDX5 DDX50 DDX54 DDX6 DGKE DHCR7 DHRS7B DHX15 DHX30 DHX35 DHX36 DHX40 DHX8 DHX9 DIMT1 DIPK1B DIPK2A DIS3 DKC1 DLAT DLD DLST DMAC2 DNAAF5 DNAJA1 DNAJA2 DNAJA3 DNAJA4 DNAJB1 DNAJB11 DNAJB12 DNAJB6 DNAJC10 DNAJC16 DNAJC3 DNAJC7 DPM1 DRG1 DSC1 DSG1 DSG2 DSP DSTN DTWD2 DUSP9 DUT DYNC1H1 DYNC1I2 DYNC1LI1 EARS2 EBNA1BP2 EBP ECHS1 EDEM3 EEF1B2 EEF1D EEF1G EEF2 EFTUD2 EHD1 EIF2D EIF2S1 EIF2S2 EIF3A EIF3B EIF3D EIF3E EIF3F EIF3G EIF3I EIF3L EIF3M EIF4A3 EIF4E EIF4G1 EIF5B EIF6 ELAC2 ELAVL1 ELOB ELOC ELP1 ELP3 EMC1 EMD ENO1 EPRS1 ERAL1 ERGIC1 ERH ERLEC1 ERLIN1 ERLIN2 ERO1A ERP29 ERP44 ESD ESYT1 ESYT2 ETF1 ETFA EWSR1 EXOC1 EXOSC1 EXOSC10 EXOSC2 EXOSC3 EXOSC4 EXOSC7 EXOSC9 FABP5 FAF2 FAM120A FAM216A FANCI FAR1 FARSA FARSB FASN FASTKD5 FAU FBL FBN2 FBXO22 FDFT1 FDPS FECH FEN1 FH FHL1 FIP1L1 FIS1 FKBP10 FKBP14 FKBP3 FKBP4 FKBP5 FKBP7 FKBP8 FLAD1 FMR1 FN3KRP FOXRED2 FPGS FSCN1 FTSJ1 FUBP3 FUCA2 FUS FXR1 FXR2 G3BP1 G3BP2 GAA GALK1 GALNT16 GALNT2 GANAB GAPDH GART GATD3 GBA1 GBF1 GCAT GCDH GCLM GCN1 GEMIN4 GET4 GFM1 GFPT1 GGCX GIGYF2 GLA GLB1 GLDC GLG1 GLO1 GLRX3 GLT8D1 GLYR1 GMPPA GMPPB GMPS GNB1L GNL3 GNL3L GOT2 GPAT4 GPATCH4 GPI GPX8 GRB2 GRSF1 GRWD1 GSDMA GSPT1 GSR GSTP1 GTF2I GTF3C5 GTPBP4 GTSE1 GUSB GXYLT1 H1-0 H1-10 H1-2 H1-4 H3-7 H4C1 HACD3 HACL2 HADHA HADHB HAT1 HAX1 HCFC1 HDDC2 HDHD5 HDLBP HEATR1 HEATR3 HEXB HGS HIGD1A HK2 HLA-A HLA-C HLTF HMGB2 HNRNPA0 HNRNPA2B1 HNRNPA3 HNRNPAB HNRNPC HNRNPD HNRNPDL HNRNPF HNRNPH1 HNRNPH2 HNRNPH3 HNRNPK HNRNPL HNRNPM HNRNPR HNRNPU HNRNPUL1 HP1BP3 HPRT1 HSD17B10 HSD17B11 HSD17B12 HSD17B4 HSD17B8 HSDL1 HSDL2 HSP90AA1 HSP90AB1 HSP90B1 HSPA4 HSPA5 HSPA8 HSPA9 HSPBP1 HSPD1 HSPE1 HSPH1 HUWE1 HYOU1 IARS1 IARS2 ICMT IDH1 IDH2 IDH3A IDH3B IDH3G IGBP1 IGF2BP1 IGF2BP2 IGF2BP3 IGF2R ILF2 ILF3 ILK IMMT IMPDH2 INHBE IPO4 IPO5 IPO7 IPO9 IQCB1 IQGAP1 IQGAP3 IRAK1 IRS4 ISOC1 ITGB1 ITM2B ITM2C ITPA JUP KARS1 KDSR KHDRBS1 KHSRP KIAA1217 KIF22 KIF5B KPNA2 KPNB1 KPRP KRR1 KRT2 LAMB1 LAMC1 LANCL1 LAP3 LARP1 LARP4 LARP4B LARS1 LBR LCP1 LDHA LDHB LGALS3BP LMAN1 LMAN2 LMF2 LMNA LMNB1 LPCAT1 LPCAT2 LRPPRC LRRC40 LRRC47 LRRC59 LSM12 LSM4 LTF LTK LTN1 LUC7L2 LUC7L3 LYAR LYPLA2 MACO1 MAD2L1 MAGED1 MAGT1 MANF MAP4 MAP7 MAP7D1 MAP7D2 MAP7D3 MAPK1 MAPRE1 MATR3 MAZ MCCC2 MCM3 MCM4 MCM5 MCM6 MCM7 MCTS1 MDH2 MDN1 MESD METTL13 METTL17 MFGE8 MGAT2 MIA3 MIF MKRN2 MLEC MLF2 MMS19 MOGS MON2 MOV10 MPC2 MRPL10 MRPL11 MRPL14 MRPL16 MRPL17 MRPL19 MRPL22 MRPL24 MRPL3 MRPL37 MRPL38 MRPL39 MRPL4 MRPL47 MRPL53 MRPS12 MRPS15 MRPS16 MRPS22 MRPS23 MRPS25 MRPS27 MRPS34 MRPS35 MRPS7 MRPS9 MSH6 MSI1 MSN MSTO1 MT-CO2 MTDH MTHFD1 MTHFD1L MTHFD2 MTOR MTR MTREX MYBBP1A MYDGF MYH9 MYL6 MYO1B MYO1C MYO6 NACA NAF1 NAP1L1 NASP NAT10 NCAPD2 NCAPG2 NCBP1 NCDN NCLN NCSTN NDUFA10 NDUFA5 NDUFA8 NDUFA9 NDUFAF3 NDUFAF4 NDUFS2 NDUFS3 NDUFS7 NEK7 NGLY1 NID1 NIPSNAP1 NISCH NKAP NKRF NMD3 NME1 NMNAT1 NOB1 NOL9 NOLC1 NONO NOP2 NOP56 NOSIP NPEPPS NPM1 NPM3 NSUN2 NTPCR NUBP2 NUCLEOLIN NUDC NUDT21 NUFIP2 NUP133 NUP153 NUP155 NUP160 NUP188 NUP205 NUP210 NUP214 NUP62 NUP85 NUP88 NUP93 NUP98 NXF1 OAT OBSL1 OLA1 ORC5 OS9 OSBPL8 OSTC OTUB1 OXA1L P3H1 P3H3 P4HA1 P4HA2 P4HB PA2G4 PABPC4 PABPN1 PAICS PARK7 PARP1 PARS2 PCBD1 PCBP1 PCBP2 PCID2 PCK2 PCMT1 PCNA PDCD11 PDCD2L PDCD4 PDCD6 PDF PDHA1 PDHB PDIA3 PDIA4 PDIA5 PDIA6 PDK3 PDLIM1 PEBP1 PELO PELP1 PES1 PFAS PFDN2 PFKL PFN1 PFN2 PGAM5 PGD PGK1 PGM3 PGRMC1 PGRMC2 PHB1 PHB2 PHF6 PHGDH PIGK PIGT PIK3CA PIK3CD PIK3R1 PIK3R2 PIK3R3 PIN1 PIP PISD PKM PKN3 PLAT PLK1 PLOD1 PLOD2 PLOD3 PLRG1 PLS3 PML PMPCB PNN PNPLA6 POFUT1 POGLUT2 POGLUT3 POLD3 POLDIP2 POLDIP3 POLR1C POLR2B POLR2H POLRMT POM121 POM121C PON2 POP1 PPA1 PPA2 PPIA PPIB PPIC PPIL1 PPM1F PPM1G PPOX PPP1CA PPP1CC PPP2R1A PPP2R2A PPP5C PPP6C PPP6R3 PPT1 PRC1 PRCP PRDX1 PRDX2 PRDX4 PRDX5 PRDX6 PREB PRKCSH PRKDC PRMT1 PRMT5 PRORP PRP4K PRPF19 PRPF6 PRPF8 PRPS1 PRPS2 PRPSAP1 PRRC2C PSAT1 PSIP1 PSMA1 PSMA2 PSMA3 PSMA4 PSMA5 PSMA6 PSMA7 PSMB1 PSMB2 PSMB3 PSMB4 PSMB5 PSMB6 PSMB7 PSMC1 PSMC2 PSMC3 PSMC4 PSMC5 PSMC6 PSMD1 PSMD10 PSMD11 PSMD12 PSMD13 PSMD14 PSMD2 PSMD3 PSMD4 PSMD6 PSMD7 PSMD8 PSMD9 PSPC1 PTBP1 PTCD3 PTDSS1 PTGES3 PTPMT1 PTPN1 PTPN11 PTPRS PUF60 PUM1 PURA PWP1 PYCR1 PYCR2 QNG1 QPCT QPCTL QSOX2 QTRT2 RAB5C RAC1 RACK1 RAE1 RALY RAN RARS1 RAVER1 RBBP4 RBBP6 RBBP7 RBM14 RBM15 RBM17 RBM25 RBM28 RBM34 RBM39 RBMX RCC2 RCN1 RCN2 RDH11 RECQL4 RER1 RETSAT RFC1 RFC2 RFC3 RFC4 RFC5 RHOT1 RHOT2 RIOX2 RNF126 RNF138 RNF5 RNGTT RNH1 RNPS1 RO60 RP9 RPA3 RPL10 RPL10A RPL11 RPL12 RPL13 RPL14 RPL15 RPL18 RPL18A RPL19 RPL21 RPL22 RPL23 RPL23A RPL24 RPL26 RPL27 RPL27A RPL28 RPL29 RPL3 RPL30 RPL31 RPL32 RPL34 RPL35 RPL35A RPL36 RPL36AL RPL37A RPL38 RPL4 RPL5 RPL6 RPL7 RPL7A RPL8 RPL9 RPLP1 RPLP2 RPN1 RPN2 RPP30 RPS11 RPS12 RPS13 RPS14 RPS15 RPS15A RPS16 RPS17 RPS18 RPS19 RPS2 RPS20 RPS23 RPS24 RPS25 RPS27 RPS27L RPS28 RPS3 RPS3A RPS4X RPS5 RPS6 RPS6KA3 RPS7 RPS8 RPS9 RPSA RPTOR RPUSD3 RRBP1 RRP12 RRP15 RRP1B RRS1 RSL1D1 RTCB RTRAF RUVBL1 RUVBL2 S100A9 SAE1 SAFB SAMHD1 SAP18 SART1 SCD SCO2 SCYL1 SDF2 SDF2L1 SDF4 SDHA SDHB SEC11A SEC13 SEC16A SEC22A SEC22B SEC23A SEC23B SEC24C SEC61A1 SEC61A2 SEC61B SEC63 SEH1L SEL1L SERBP1 SERPINB3 SERPINF1 SERPINH1 SF1 SF3A3 SF3B1 SF3B2 SF3B3 SFPQ SFXN1 SFXN4 SGF29 SGPL1 SHC1 SHMT2 SIL1 SKIC8 SKP1 SLC16A1 SLC1A5 SLC25A1 SLC25A10 SLC25A11 SLC25A12 SLC25A13 SLC25A17 SLC25A19 SLC25A21 SLC25A22 SLC25A3 SLC25A4 SLC25A5 SLC25A6 SLC27A4 SLC35E1 SLC39A7 SLC3A2 SLC7A5 SLIRP SLIT2 SMARCA4 SMARCC1 SMC1A SMC2 SMC3 SMC4 SMCHD1 SMN1 SMPD4 SND1 SNRNP200 SNRNP70 SNRPA SNRPA1 SNRPC SNRPD1 SNRPD2 SNRPD3 SNRPE SNRPF SNW1 SON SPART SPCS3 SPNS1 SPTAN1 SPTBN1 SPTLC1 SPTLC2 SQSTM1 SREK1IP1 SRM SRP14 SRP68 SRP72 SRP9 SRPK1 SRPRA SRPRB SRRM1 SRRM2 SRRT SRSF1 SRSF3 SRSF5 SRSF6 SRSF7 SRSF9 SSB SSBP1 SSR1 SSR3 SSR4 SSRP1 ST7 STAT1 STAU1 STC2 STEEP1 STIP1 STK26 STOML2 STRAP STT3A STT3B STUB1 STXBP3 SUCLA2 SUCLG1 SUCLG2 SUGT1 SUMF2 SUN2 SUPT16H SUPT3H SURF4 SYNCRIP TADA1 TAF12 TAF15 TAF6L TAF9B TAGLN2 TALDO1 TARDBP TARS1 TARS2 TBC1D9B TBCD TBL2 TCEA1 TCERG1 TCOF1 TCP1 TECR TELO2 TENT2 TFB2M TFG TFRC TGM3 THAP11 THEM6 THOC2 THOC3 THRAP3 TIAL1 TIMM44 TIMM50 TIPRL TKT TLN1 TM9SF3 TMCO1 TMED10 TMED2 TMED9 TMEM131 TMEM131L TMEM161A TMEM177 TMEM209 TMEM33 TMEM43 TMPO TMTC3 TMX1 TMX3 TNPO1 TNPO3 TNRC6B TOLLIP TOM1 TOMM34 TOMM70 TOP1 TOR1AIP1 TOR1AIP2 TOR3A TP53BP2 TPI1 TPM4 TPP1 TPR TRA2A TRA2B TRAF2 TRAP1 TRIM21 TRIM28 TRIM32 TRIP13 TRMT10C TRMT112 TRMT1L TRMT2A TRRAP TSLIG3A TSPO TTC13 TTC17 TUBA1B TUBA1C TUBB TUBB2B TUBB4A TUBB4B TUBB6 TUBB8 TUBGCP2 TUFM TXN TXNDC12 TXNDC15 TXNDC16 TXNDC5 TYMS U2AF2 U2SURP UBA1 UBAC2 UBAP2L UBE2G2 UBE2L3 UBE3C UBL4A UBTF UBXN1 UCHL1 UCHL5 UGGT1 UGGT2 UGT8 UMPS UNC45A UPF1 UPF3B UQCRC2 USP10 USP5 USP7 UTP15 UTP18 VARS1 VBP1 VCP VDAC1 VDAC2 VIM VPS4A VPS4B VRK2 WARS1 WDR1 WDR11 WDR18 WDR3 WDR59 WDR6 WDR77 WDR83 WLS XIRP2 XPO1 XPO5 XPOT XRCC5 XRCC6 XRN2 XXYLT1 YAE1 YARS1 YBX1 YBX3 YLPM1 YTHDC2 YTHDF2 YWHAB YWHAE YWHAG YWHAH YWHAQ YWHAZ ZC3H11A ZC3HAV1 ZCCHC17 ZER1 ZNF664 ZNHIT6 ZYG11B

Column: JCB_201903068_TableS1.xlsx-OnlySignWT-Gene_names
Caption: Table S1 (Excel file)
Genes (126): AGK ALDH1B1 ALG1 ARAF ARL1 ATP2A2 AUP1 BAG2 BAG6 CANX CDC37 CDIPT CDKAL1 CLGN CNIH4 COQ8A COXFA4 CPS1 CPVL CTBP1 DHCR24 DHCR7 DNAJA1 DNAJA2 DNAJA3 DNAJB12 DNAJC16 DPM1 DSG2 EIF2D ELAC2 ERLEC1 ESYT2 FAF2 FAR1 FASTKD5 FKBP10 FKBP8 GALK1 GCN1 HACD3 HACL2 HSP90AA1 ICMT IGF2R IRAK1 IRS4 LMAN1 LTK LYPLA2 MACO1 MDN1 MICOS13 MLEC MRPL12 MRPL37 MYO1B NCLN NISCH NOMO1 NUBP2 OS9 OSTC OXA1L P3H3 PIK3CA PIK3R1 PIK3R2 PLOD2 POLD3 PON2 PPM1F PPP5C PPT1 PREB PRKDC PSMC1 PSMC6 PSMD2 RNF126 RNF5 RNGTT RO60 RPN1 SDF4 SEC61A1 SEC61B SEL1L SELENOF SFXN4 SHC1 SLC1A5 SLC25A1 SLC25A13 SLC25A22 SLC25A3 SLC25A5 SLC27A4 SPNS1 SPTLC1 SRPRB SSR3 TECR THEM6 TIMM23 TIMM50 TIPRL TM9SF3 TMEM177 TMEM33 TMX3 TRMT2A TSPO TUBA1A TUBA1C TUBB2B TUBB6 TUBB8 UBE2G2 UBE3C UBL4A UBXN1 UGGT1 UGGT2 VPS4A WDR6
